Gene lists read by software from the paper's tables and supplementary files (Rummagene). Names were converted to human gene symbols, whatever the organism studied; row order is not kept.

Genes (27): CXCL10, EBI3, HLA-DPA1, HLA-DPB1, HLA-DQA2, HLA-DQB2, IFNG, IFNGR1, IFNGR2, IFNL1, IFNL3, IL10, IL12A, IL12B, IL15, IL1B, IL2, IL6, IRAK1, MX1, MYD88, NFKB1, NFKB2, TLR3, TLR4, TLR5, TLR9
Column: LIV-35-1941-s003.docx-0-Gene; LIV-35-1941-s003.docx-3-Gene; LIV-35-1941-s003.docx-4-Gene
Caption: Table S1. Basic information of the selected SNP loci in this study. Table S2. The primer information of the selected SNP loci. Table S3. Primer information of double reaction. Table S4. Analysis of allele of the selected SNPs in this study. Table S5. Genotype frequencies of the selected SNPs in this study. Table S6. SNP loci exact test for Hardy–Weinberg equilibrium. Table S7. Significant SNPs association with chronic HBV infection (adjusted by age). Table S8. Non‐significant SNPs association with chronic HBV infection (adjusted by age). Table S9. Multiple comparisons by QVALUE (only non‐significance). Table S10. Detail of the best model (rs9277535+rs16944)  Click here for additional data file

Genes (10): HLA-DPA1, HLA-DPB1, HLA-DQA2, HLA-DQB2, IFNGR1, IFNGR2, IL12B, IL1B, MX1, TLR9
Column: LIV-35-1941-s003.docx-6-Gene

Genes (21): CXCL10, EBI3, IFNG, IFNGR1, IFNGR2, IFNL1, IFNL3, IL10, IL12A, IL15, IL1B, IL2, IL6, IRAK1, MX1, MYD88, NFKB1, NFKB2, TLR3, TLR4, TLR5
Column: LIV-35-1941-s003.docx-7-Gene; LIV-35-1941-s003.docx-8-Gene

Paper: PMC6680266
